Paper: PMC4235299
Source: Rummagene, which extracts columns of genes from supplementary tables. Genes are given as human symbols even where the study used another organism, and not in the table's order.

Column: ijc0135-1330.nxml--Unnamed_0
Caption: pathway analysis by GeneGo was performed for 61 genes assigned genetic aberration scores of **3**  Statistically significant GeneGo pathway maps revealed by MetaCore pathway analysisGenesCLDN8CLDN16CLDN19VWFF11FGGMTORPTENEGFKLK6XPNPEP2CHRM1PLCE1RYR2GATA3TNNC1ATM
Genes (61): SI, CCDC178, HGSNAT, GCN1, NIPBL, MACF1, TUBGCP6, BIRC6, BAP1, FAT1, MADD, SPTBN1, ANKRD26, SETD2, PBRM1, CCNC, ADAM23, RYR2, CSMD3, FMN2, FIRRM, UGGT2, MUC16, FAT2, LRBA, AKAP9, ATM, KIF26B, SYNE1, OBSCN, VHL, ERC2, ROR2, CPAMD8, VWDE, CUBN, PTEN, TCHH, SPTA1, RP1, BRD4, BLTP2, FOXN2, PREX2, PLCE1, ABCA13, MED12, CADM2, DNAH5, MTOR, LIMCH1, HERC2, FNIP1, PTPN4, MGAM, SAMD9L, TTI1, TTN, DNAH2, KDM5C, ARHGEF33

Column: ijc0135-1330.nxml--Gene
Genes (82): COL4A6, ANK2, CHRM1, CHD5, BEX1, AMBP, CRABP1, KCTD8, UPK1B, PTH1R, GGT6, F11, EHF, WT1, OLFM4, TMEM213, XPNPEP2, NEFM, VWC2, SVOPL, ALDOB, TMPRSS3, CLDN16, RBP4, SLC22A13, CBLC, TACSTD2, CLCNKB, KHDRBS2, SERPINA4, SFRP1, ENTPD3, TSPAN8, SOST, LAD1, PLD5, CLDN19, SLC22A12, RTL4, SLC44A4, HRG, CSDC2, KCNJ1, SLC7A10, CWH43, RAB25, PRELP, SCNN1A, KLK6, EGF, TNNC1, RHCG, ACSF2, PROZ, ACP3, CYP4F3, VWA5B1, CLDN8, CKMT2, BSND, RANBP3L, PDZRN4, CCN6, ANKRD2, STRA6, PHYHD1, ATP6V0A4, FLRT1, SYN2, PROM2, KCNA4, IRX2, ABHD14A, NR0B2, LRRC2, DAO, DMRT2, ATP6V1B1, GATA3, RGS7, MUC15, MAL

Column: ijc0135-1330.nxml--Involved_genes
Genes (17): VWF, FGG, CLDN8, CLDN19, TNNC1, PLCE1, PTEN, F11, KLK6, GATA3, CHRM1, XPNPEP2, MTOR, RYR2, CLDN16, EGF, ATM
